Paper: PMC11014784
Source: Rummagene, which extracts columns of genes from supplementary tables. Genes are given as human symbols even where the study used another organism, and not in the table's order.

Column: dyae052_supplementary_data.docx-0-Supplementary_Material_2
Genes (62): CLDN14, COL11A2, GPSM2, WHRN, ESPN, COCH, POU3F4, KCNQ4, TECTA, USH2A, PJVK, GRHL2, MYO7A, TPRN, CRYM, SMPX, DIABLO, CCDC50, GJB6, HGF, DIAPH1, POU4F3, EYA4, SLC26A5, LHFPL5, STRC, MSRB3, MARVELD2, GJB2, MYH14, SLC26A4, PRPS1, MYO3A, USH1C, GJB3, OTOA, LRTOMT, TRIOBP, SLC17A8, TMIE, GRXCR1, CDH23, MYO1A, LOXHD1, MYO15A, ESRRB, ACTG1, TMC1, GIPC3, TMPRSS3, GSDME, SERPINB6, OTOF, ILDR1, RDX, PTPRQ, MYH9, TJP2, WFS1, CEACAM16, MYO6, PCDH15

Column: dyae052_supplementary_data.docx-0-Supplementary_Material_3
Genes (40): HGF, GSDME, TJP2, PJVK, TRIOBP, DIAPH1, RDX, PCDH15, STRC, POU4F3, CRYM, OTOA, ILDR1, MYH9, ESPN, MARVELD2, GRXCR1, MYO15A, SLC26A5, SLC17A8, DIABLO, SERPINB6, SLC26A4, MYO1A, MYH14, GRHL2, CCDC50, TPRN, LRTOMT, EYA4, LOXHD1, MYO3A, GJB3, GPSM2, WHRN, CLDN14, USH1C, MSRB3, OTOF, KCNQ4
